Gene lists read by software from the paper's tables and supplementary files (Rummagene). Names were converted to human gene symbols, whatever the organism studied; row order is not kept.

Genes (228): STEAP4, FER1L6, STATH, KIAA1755, CLDN14, SCX, SLC16A10, LGI2, RXFP3, SLC7A14, GABRQ, IL23A, CXCL8, MAP2K6, GSDMC, SOX5, NRSN1, COL10A1, BCL11B, LDB3, HEY1, LYRM9, ADAMTS18, MYOCD, PPP1R14C, ARC, LGR6, C3orf52, DDO, PDE4C, MAOB, PFKFB4, FGF1, FBXO15, ABTB3, FOSB, IGLON5, NCF2, ADAMTS4, PRLR, C3orf80, LDLRAD4, APOL4, CARMIL2, CCL11, NME5, MORN3, IL22RA1, RPGRIP1, MGARP, SEC14L5, ADH7, CDH19, SARDH, SCG2, HBEGF, GJB2, AMTN, WNT7B, RSAD2, PPL, PDE1A, CSPG5, TMEM233, C1GALT1C1L, SYT13, SYNDIG1, ADHFE1, HTR2B, FIBCD1, ELMOD1, ROS1, C1QTNF7, AIF1L, PMEPA1, FDCSP, TDO2, TMEM89, ST14, ACTBL2, CDH6, SLAMF9, ANKRD24, SP6, LONRF3, KRT14, RHCG, HTR1D, IL21R, DRAXIN, LDHD, TNFSF18, RIMS4, PRL, IL34, PCDH19, TNFSF11, NKD1, FCGR2A, CSF2, SGCZ, NKX2-6, PRND, ESM1, RGS1, PITPNM3, CAVIN2, KSR2, CXCR4, SPINK1, IL1A, DOC2B, C10orf105, KCNC1, PLEK2, RSPO1, ODAPH, KIF1A, SPP1, JPH3, PLPP4, SOX7, STON2, SAMD11, DRGX, C2CD4A, IL2RB, SCN2A, LMOD1, TSPAN13, ADH1B, ACOT12, VSTM5, PTCHD1, KRT75, VGF, RCSD1, SAMD13, CXCL13, IL1B, NIPAL1, INSYN2A, MDH1B, NOX4, PTGS2, CD70, CCDC141, OSR1, RASGRP3, ELOVL2, ASB9, CILP, NHLH1, PRRG3, SLAIN1, MMP13, APCDD1, MDFI, SLITRK5, GARIN5B, SV2C, SOSTDC1, FAM107A, S1PR5, ADH1C, BMP2, COMP, PANX3, ESRRG, SCN3A, RASGEF1B, HCAR1, DCDC2C, ST6GAL2, PLEKHA6, TP53AIP1, IRF4, IL11, LHX6, TP63, RASL11B, HSPB3, TMEM156, C1QL2, GRM5, HRCT1, CXCL12, BEST3, SLC16A14, EPHA7, MAGEB17, MMP10, ODAM, IHH, NPC1L1, KANK4, SPTSSB, DMBX1, FXYD6, RAP1GAP, BEAN1, PTGIS, SPTB, SLC24A2, DNAAF4, SLC9B1, PRG4, ABCG1, C2CD4B, COX6B2, GCNT3, PLEKHA7, KCNK12, RAB7B, MUSK, VENTX, TREM1, IGFN1, RELT, ISLR2, RASD2, ITGB6, CLDN11, HCRTR1, CMKLR2, NOTUM, MROH9, KCNK9
Column: 41598_2021_89996_MOESM2_ESM.xlsx-231_genes_control_vs_ADL-Unnamed_1; 41598_2021_89996_MOESM2_ESM.xlsx-231_genes_Panther_list-231_proteins_listed_by_pantherdb_org
Caption: 5% ADL in gingival fibroblasts, an RNA sequencing approach was conducted. RNA sequencing revealed **2**  Supplementary information 2

Genes (101): MYOM3, TMEM92, JPH3, SCX, LHX6, FIBCD1, DCDC2C, ST6GAL2, LDHD, EYA2, CD24, KCNK12, PMEPA1, PRG4, SLC16A14, CYP24A1, SAMD12, ABCG1, KSR2, PCDH19, SAMD11, CXCR4, PRLR, SPTB, TNFSF11, DACT1, PITPNM3, RASL11B, SYTL5, C10orf105, KIAA1755, ISLR2, RGS1, CILP, TP53AIP1, IL22RA1, CHRM4, PPP1R14C, SLC27A6, IL11, TREM1, FGF1, ANGPTL4, FBXO15, ADAMTS18, SGCG, PRND, PLPP4, KRT16, LDLRAD4, TMOD1, BMF, SCG2, SLITRK6, FAM107A, NME5, PRL, LDB3, KRT14, NOX4, PTCHD1, ELMOD1, ACTC1, DRAXIN, RASD2, BMP2, STEAP4, CRLF1, LMCD1, ELN, SP6, CXCL13, TSPAN2, COMP, AMTN, PKP1, ESM1, NKD1, RAP1GAP, MDFI, CDH6, PLEKHA7, ITGB6, COL10A1, SLC35F2, TNFRSF12A, FDCSP, CAVIN2, PLEK2, EFCAB12, KCNK9, BICDL2, ODAPH, STATH, LGR6, CLDN14, MYOCD, GRM5, KANK4, GCNT3, CDH19
Column: 41598_2021_89996_MOESM2_ESM.xlsx-104_genes_ADL_vs_ADL_SB431542-Unnamed_1
Caption: 5% ADL in gingival fibroblasts, an RNA sequencing approach was conducted. RNA sequencing revealed **2**  Supplementary information 2

Genes (152): SOX5, EPHA7, APCDD1, TMEM233, MGARP, HRCT1, RASGRP3, IRF4, C1QTNF7, PLEKHA6, IL21R, CSPG5, CLDN11, KRT75, HBEGF, STON2, CARMIL2, ASB9, ESRRG, C1QL2, SCN2A, PTGIS, SPTSSB, ODAM, ACOT12, CCL11, BCL11B, NIPAL1, ANKRD24, HCAR1, MDH1B, PDE1A, NKX2-6, SAMD13, PPL, IHH, HSPB3, MROH9, C2CD4B, FXYD6, C2CD4A, HTR2B, CXCL8, RCSD1, ADHFE1, SLC7A14, VENTX, DOC2B, SARDH, PRRG3, ELOVL2, BEST3, SLAMF9, MAGEB17, DNAAF4, RXFP3, ACTBL2, NCF2, IL34, TMEM156, MAP2K6, MMP13, LONRF3, NHLH1, PTGS2, DMBX1, ADAMTS4, SYT13, FOSB, TP63, PANX3, VSTM5, ADH7, FER1L6, SLAIN1, SLC24A2, TNFSF18, LYRM9, FCGR2A, IL1B, SLC9B1, SEC14L5, RPGRIP1, RELT, PDE4C, C1GALT1C1L, NPC1L1, DRGX, C3orf80, MORN3, CCDC141, SLITRK5, CSF2, IGLON5, ADH1B, SCN3A, MUSK, LGI2, ADH1C, SPP1, GJB2, ABTB3, RASGEF1B, BEAN1, CXCL12, TDO2, SYNDIG1, PFKFB4, OSR1, NRSN1, VGF, DDO, RHCG, IGFN1, ST14, LMOD1, S1PR5, SV2C, COX6B2, APOL4, KCNC1, IL2RB, MAOB, SGCZ, INSYN2A, ARC, C3orf52, CD70, SPINK1, RSPO1, SOSTDC1, SLC16A10, HCRTR1, GABRQ, RSAD2, RAB7B, AIF1L, IL23A, CMKLR2, RIMS4, NOTUM, TMEM89, IL1A, HTR1D, MMP10, GARIN5B, GSDMC, TSPAN13, HEY1, KIF1A, ROS1, SOX7
Column: 41598_2021_89996_MOESM2_ESM.xlsx-154_genes_Panther_list-154_genes_regulated_by_ADL_independent_of_SB431542
Caption: 5% ADL in gingival fibroblasts, an RNA sequencing approach was conducted. RNA sequencing revealed **2**  Supplementary information 2

Genes (75): ABCG1, GRM5, CDH19, KRT14, PLEKHA7, RGS1, PLPP4, PTCHD1, NME5, TNFSF11, PLEK2, KCNK12, RAP1GAP, NOX4, PRG4, GCNT3, FAM107A, KCNK9, DCDC2C, ADAMTS18, MYOCD, C10orf105, TREM1, AMTN, CLDN14, ESM1, CXCR4, DRAXIN, KSR2, FBXO15, LDHD, ODAPH, COMP, STATH, LGR6, STEAP4, PPP1R14C, SAMD11, LDLRAD4, PCDH19, LDB3, NKD1, PITPNM3, SP6, ITGB6, ST6GAL2, SLC16A14, JPH3, CAVIN2, KIAA1755, IL22RA1, KANK4, COL10A1, SPTB, CDH6, FGF1, TP53AIP1, MDFI, ELMOD1, PRLR, PMEPA1, SCG2, PRND, CILP, LHX6, FDCSP, CXCL13, ISLR2, SCX, BMP2, RASD2, IL11, FIBCD1, PRL, RASL11B
Column: 41598_2021_89996_MOESM2_ESM.xlsx-77_genes_Panther_list-77_genes_regulated_by_ADL_and_dependent_on_SB431542
Caption: 5% ADL in gingival fibroblasts, an RNA sequencing approach was conducted. RNA sequencing revealed **2**  Supplementary information 2

Genes (25): KRT16, CYP24A1, CHRM4, CRLF1, EYA2, SLC27A6, ELN, SLITRK6, CD24, BMF, BICDL2, MYOM3, ACTC1, SGCG, TNFRSF12A, LMCD1, TMEM92, SAMD12, DACT1, ANGPTL4, PKP1, SLC35F2, TMOD1, SYTL5, TSPAN2
Column: 41598_2021_89996_MOESM2_ESM.xlsx-27_genes_Panther_list-27_genes_regulated_by_SB431542_independent_of_ADL
Caption: 5% ADL in gingival fibroblasts, an RNA sequencing approach was conducted. RNA sequencing revealed **2**  Supplementary information 2

Genes (89): PCOLCE, RPS27A, RNASE4, OGN, CLEC3B, UBA52, COL9A3, TGFBI, KRT1, H2AC12, SPARC, FGFR1, FN1, H2BC9, H2BC1, PDIA3, AMBN, C3, COL6A3, LGALS1, AHSG, RPL31, H2BC5, CALD1, COX6B1, RPL26, LTF, UBC, SCN2A, LUM, H2AC20, H2AC8, NDUFS5, CHAD, POSTN, B2M, PLG, LECT2, UBB, LMNA, H1-0, KRT84, ACTC1, SERPINH1, TGFB1, THBS1, CCN2, CXCL14, RPL30, KRT10, ENAM, ALB, SPP1, H2BC21, HRG, IGFBP2, HBB, KRT5, IBSP, F9, APOH, H2AC18, H2AC7, TF, HMGB1, NES, IGF1, KRT74, KRT78, RPS19, TIMP1, PMP2, ACTA1, MMP20, GAPDH, RPL6, IGFBP5, RPL26L1, LYZ, F2, CLU, VIM, ANXA2, APOA1, CKAP4, ATP5PF, RPL35, CCL16, EEF1A1
Column: 41598_2021_89996_MOESM1_ESM.xlsx-4_clusters_of_proteins-Unnamed_5
Caption: were identified that show at least two and three detectable peptides, respectively (Supplementary Table **1**)  Supplementary information 1

Paper: PMC8192760
